Paper: PMC10806268 (part 71 of 167)
Source: Rummagene, which extracts columns of genes from supplementary tables. Genes are given as human symbols even where the study used another organism, and not in the table's order.

Column: mmc5.xlsx-h_all_v2022_1_Hs_symbols-Unnamed_196
Genes (984): ABCA3, ABCB11, ABHD1, ABL1, ABLIM3, ACHE, ACO1, ACSM6, ACTR3, ADAM2, ADAMTS10, ADAMTSL1, ADGRA2, ADGRB1, ADGRL1, ADIPOQ, ADRB2, AGO2, AGTPBP1, AKAP5, AKR1B1, ALDH3A2, ALDOB, ALG1, ALOX5AP, AMY1C, ANAPC15, ANAPC2, ANKRD13B, ANKRD23, ANXA1, AP1G2, AP1M1, AP1S2, APH1A, APOA1, APOA4, APOB, APP, ARF4, ARHGAP35, ARHGAP40, ARHGAP6, ARIH1, ARL3, ARL6IP1, ARX, ASB9, ASH2L, ASIP, ATG101, ATG3, ATG5, ATL1, ATP11A, ATP2A1, ATP4A, ATP5MGL, ATP6V0E2, ATP6V1B2, ATP8A1, ATP8A2, AXIN2, B3GALT2, B3GNT7, BAG4, BARHL2, BBS2, BCL2, BCL6, BCL7A, BCL9, BDKRB2, BDNF, BECN1, BFSP2, BHLHE41, BIN1, BIRC2, BIRC7, BLM, BLMH, BLNK, BLOC1S4, BMAL1, BMP2, BMP3, BMP4, BMP5, BMP8B, BMPR1A, BRAF, BRCA1, BUB3, C5AR1, C9orf72, CACNA1G, CACNG1, CACNG2, CACNG8, CALM1, CAPZA3, CARMIL3, CASP2, CAV1, CAV3, CBL, CBLN2, CBS, CCL19, CCL3, CCL3L1, CCL4, CCL8, CCN2, CCNE1, CCR7, CCSER2, CCZ1B, CD36, CD48, CD74, CD86, CDC20B, CDC40, CDC42, CDH20, CDK17, CDK5R1, CDKN1B, CDY2B, CEACAM1, CEACAM6, CENPT, CEP57, CER1, CES1, CFAP52, CHD7, CHMP4A, CHMP4B, CHMP7, CHRNA10, CHRNA6, CHST11, CIART, CLASP2, CLCN5, CLDN19, CLDN2, CLDN7, CMTM3, CNOT1, CNOT11, CNOT7, CNTLN, COG6, COG8, COL4A6, COMMD7, COX7B, CPAMD8, CPAP, CR1, CRACR2B, CREB3L4, CREBL2, CRHBP, CSAD, CSF1R, CSF2, CSF3, CSH1, CSNK1D, CSNK1E, CSNK2A2, CSPG4, CST2, CTNNA3, CUL4B, CUX1, CXCL11, CXCL6, CYC1, CYLD, CYP19A1, CYP26B1, CYP27B1, DACT1, DAG1, DALRD3, DAPP1, DBI, DBN1, DCLK2, DCN, DCPS, DCTN1, DCTN3, DDB1, DDI1, DDX3X, DEFB115, DGCR8, DHFR, DIPK2A, DLG3, DMBT1, DNAAF8, DNAH11, DNAJB14, DNAJC2, DNAJC5, DNASE1, DND1, DNM3, DNMT1, DRC4, DRD2, DRD3, DRD4, DRG1, DUSP19, DUSP2, DYNC1H1, DYNC1LI1, DYNLL1, E2F7, ECE1, ECHS1, ECI1, EDN3, EDNRA, EFNA5, EFNB2, EGFL6, EHD3, EIF2AK4, EIF2B3, EIF2B5, EIF4A2, EIF4B, EIF5AL1, ELAPOR2, ELAVL4, ELFN1, ELK4, EMB, EMC1, EME2, EML3, EMP2, ENPEP, EP300, EPHA1, EPHA4, EPHB2, EPN3, EREG, ERN1, ERRFI1, ETS1, EXO1, EXOC6, EYA3, EZH2, F11R, F13A1, F2, F3, FABP3, FADD, FANCM, FAT1, FBN1, FBXL14, FBXO5, FBXW11, FBXW5, FCN1, FCSK, FERRY3, FFAR4, FGD3, FGF10, FGF13, FGF21, FGF23, FGF8, FGG, FGGY, FKBP1A, FKBP1B, FLNB, FLT1, FLT3LG, FMN1, FOS, FOXA2, FOXF1, FOXH1, FOXK2, FSTL4, FUT1, FUZ, FZD5, FZD9, GABRG2, GAL, GALNT12, GALNT3, GATA5, GBX1, GCA, GDE1, GDF3, GDI1, GDNF, GEMIN5, GGACT, GGT5, GH1, GJB5, GK2, GLRX5, GLS, GLUD1, GMIP, GNAI3, GNAT3, GNG2, GNG3, GNG8, GNGT1, GNGT2, GOLM1, GPER1, GPLD1, GPM6B, GPR35, GPR4, GPR52, GPX1, GRB7, GRIN2A, GRIN3A, GRM7, GSK3A, GSTM2, GTF2B, GTF2H4, GUCY2C, H1-2, H1-5, H3C14, H3C2, H3C8, HACD1, HAUS3, HAUS5, HAUS7, HBG1, HDAC3, HECTD4, HELT, HES5, HEY2, HIP1R, HLA-DPB1, HLA-DRB1, HLA-DRB4, HMGA2, HMGB1, HNF4A, HOXC9, HS3ST6, HSBP1, HSF1, HSP90AB1, HSP90B1, HSPA1A, HSPA1B, HSPA8, HTR2B, HTT, HYKK, HYLS1, ICOSLG, ID2, IFI35, IFNA14, IFT54, IFT88, IGF1R, IGSF5, IHH, IKBKB, IL10, IL12A, IL18, IL1A, IL1B, IL2RG, IL31RA, IL37, IL6, IL9R, IMPA1, IMPDH2, INHBA, INPP5B, INSIG2, INSL3, INTS13, IRF1, IRF4, IRS2, ISCU, ISL1, ITCH, ITGA10, ITGA9, ITGB4, ITPRIP, JARID2, JUN, JUNB, KARS1, KAT2A, KAT8, KCNA5, KCNAB3, KCNC1, KCNF1, KCNH7, KCNJ2, KCNK18, KCNK4, KCNMB4, KCNN3, KCNQ1, KCNQ2, KCNQ4, KDM1A, KDM4A, KIF5B, KISS1, KITLG, KLRC3, KMT2A, KMT5C, KPNA6, KRTAP21-3, LACRT, LAMP1, LAMTOR1, LAPTM5, LARP7, LCMT2, LEF1, LEP, LETM1, LGALS8, LGMN, LILRB4, LIMK1, LIN28A, LIPA, LONP1, LOXL2, LRFN5, LRRC52, LRRC59, LRRK2, LST1, LTF, LYZL4, M6PR, MACF1, MAGI3, MANBA, MAP1LC3B2, MAP3K10, MAP3K13, MAP3K7, MAPK14, MAPK8, MAPK8IP3, MAPRE1, MAPRE3, MARCHF7, MARK2, MBD5, MBNL3, MBOAT1, MBOAT7, MCC, MDK, MECP2, MED24, MED26, MED31, MESP2, MET, METAP1, METTL3, METTL8, MEX3B, MFNG, MFSD2B, MGAT5, MIA3, MICAL1, MICB, MLC1, MLST8, MLXIPL, MMP16, MOB4, MPST, MRPL1, MRPL44, MST1R, MSX1, MSX2, MTIF3, MTNR1B, MUC1, MVP, MX1, MYD88, MYH1, MYH13, MYLK, MYLK3, MYOF, NABP2, NADK2, NANOS1, NAPEPLD, NAV2, NBN, NCAPH2, NCKAP1L, NCLN, NCOA6, NCS1, NDNF, NDUFS2, NEDD9, NEK8, NEUROG3, NF1, NFKB1, NFKBIA, NKX2-1, NKX2-6, NLGN3, NNMT, NOG, NOS2, NOTCH1, NPAS4, NPR3, NR2F1, NRDC, NRG1, NRN1L, NRP1, NRXN1, NSL1, NSUN4, NUCKS1, NUDT16L1, NUP35, NUP54, NUP58, NUP62, OAS2, ONECUT1, OPN4, OR13C8, OR1F1, OR2J2, OR2M4, OR2W1, OR4A16, OR51E1, OR5AP2, OR7C1, OR8H1, OR9G4, OR9Q2, OSER1, OSTC, OXA1L, P2RX2, P2RX7, P2RY12, P2RY6, PAGE4, PAK1, PAM, PANK1, PARD3, PARL, PARP6, PAX2, PAX6, PAXIP1, PCK1, PCLAF, PCM1, PCSK4, PCSK9, PDGFB, PDGFRB, PDHA1, PDILT, PDX1, PDZK1, PEG10, PEX5, PEX5L, PFN1, PFN2, PGF, PHF10, PIK3R6, PIP5KL1, PIRT, PISD, PITPNM3, PKD1, PKM, PKN2, PLA2G2A, PLA2G2D, PLA2G4A, PLA2G7, PLAAT2, PLCB3, PLCG1, PLCL2, PLD1, PLRG1, PLS1, PLSCR1, PML, PNPLA8, POLL, POLR3B, POLR3E, POP1, POP7, POPDC3, PPP1CA, PPP3CB, PPP3R2, PPP6R3, PPT1, PRKAA2, PRKAB1, PRKCA, PRKCB, PRKCD, PRKCG, PRKCI, PRKCZ, PRKN, PRKX, PRUNE1, PRXL2A, PSAP, PSMA1, PSMA5, PSMB8, PSMC6, PSMD3, PSMD7, PSMD9, PTAFR, PTGER4, PTPA, PTPN11, PTPN2, PTPN22, PTPRG, PTX3, PURA, PWWP2B, PYCARD, QRICH2, RAB11FIP3, RAB1A, RAB27A, RAB27B, RAB4B, RAD23B, RAPGEF1, RARA, RASAL3, RASD2, RASGRF1, RBBP4, RBBP8, RBL2, RBM22, RBM23, RBM4, RBM8A, RCC2, REXO4, RFTN1, RHOA, RHOB, RHOG, RHOXF1, RICTOR, RING1, RIOK2, RLN3, RNF121, RNF168, RNF19B, RNF26, RNF31, ROM1, RPA2, RPL19, RPL22L1, RPRD1B, RPRD2, RPS25, RPS26, RPS28, RPS4X, RPS6KA3, RRS1, RUFY4, RYR3, SAP30L, SASH3, SCAMP5, SCEL, SCN2B, SDC4, SDCBP, SDHA, SEC23IP, SELE, SEMA6A, SERPINA1, SERPINA10, SERPINA9, SERPINF2, SETD3, SF1, SF3B1, SF3B5, SFRP1, SGO2, SGPP2, SH3PXD2B, SHANK3, SHB, SHH, SIAH1, SIK3, SIPA1L2, SIRT1, SIX4, SLA2, SLAMF8, SLC12A3, SLC17A8, SLC19A1, SLC1A3, SLC1A5, SLC25A23, SLC25A40, SLC25A42, SLC25A5, SLC30A7, SLC36A3, SLC38A1, SLC38A7, SLC39A8, SLC40A1, SLC44A1, SLC44A4, SLC5A5, SLC5A6, SLC6A1, SLC6A11, SLC6A17, SLC6A4, SLC6A6, SLC7A11, SLC8A2, SLC9B2, SLCO1A2, SMARCA4, SMARCAD1, SMARCB1, SMC6, SMPD3, SMURF2, SMYD1, SNAP25, SNED1, SNX25, SNX27, SNX6, SNX9, SOCS3, SOX8, SOX9, SPAG6, SPDEF, SPEF2, SPP1, SPRY4, SPTAN1, SRC, SREBF1, SRF, SRI, SSH1, ST18, STAM, STAP1, STARD9, STAT1, STAT5B, STAT6, STAU2, STC1, STK11, STK38L, STOML2, STOX1, STRN3, STX11, STX4, STXBP1, STXBP3, STXBP6, SURF1, SUZ12, SYBU, SYNPO2L, SYT1, SYT11, SYT12, SYT7, TAAR9, TACR1, TADA2A, TAF1L, TAFAZZIN, TAP1, TAS2R4, TBC1D10B, TBL1X, TBX2, TBXA2R, TDP2, TEK, TENM2, TERF2IP, TEX15, TFB1M, TGFB2, TGFBR1, TGFBR2, TGFBR3, TGM2, THBS1, THOC5, TIFAB, TIGIT, TIMELESS, TIMP4, TLE1, TLR3, TM9SF4, TMEM119, TMEM120B, TMEM219, TMEM259, TMEM64, TMEM97, TNF, TNFAIP3, TNP1, TOMM7, TOP1, TOPBP1, TP53, TRAF6, TRAPPC10, TRAPPC5, TRAPPC6B, TRERF1, TRIAP1, TRIM39, TRIM46, TRIM60, TRIM75, TRPC6, TRPM7, TRPV3, TSC2, TSG101, TTLL12, TTLL6, TULP1, TXK, TYMP, UBASH3B, UBB, UBC, UBE2C, UBQLN4, UCP2, UGT1A1, ULK1, UNC50, UNC5C, UNG, URI1, USO1, USP17L2, USP17L8, USP47, UVRAG, UXT, VAMP5, VASN, VCAM1, VDAC3, VEGFA, VKORC1L1, VMA12, VNN1, VPS37D, VTN, VWDE, WASL, WDR81, WEE1, WNK4, WNT2, WNT3, WNT5A, WNT9A, WNT9B, WWTR1, XCL2, XDH, XKR7, XRN1, ZBTB46, ZC3H11A, ZC3H12A, ZC4H2, ZDHHC17, ZDHHC19, ZDHHC23, ZDHHC7, ZFHX3, ZFP36L1, ZIC2, ZIC3, ZNF25, ZNF366, ZNF512B, ZNF597, ZNF688, ZNF792, ZNRF1, ZP4, ZRANB1

Column: mmc5.xlsx-h_all_v2022_1_Hs_symbols-Unnamed_197
Genes (987): ABCB8, ABCC8, ABCF2, ABHD8, ABL2, ACAP1, ACE, ACKR3, ACSF3, ACTBL2, ACTL6B, ACTR5, ACVR1, ACVRL1, ADAM11, ADAM15, ADAMTS12, ADAMTS3, ADCY10, ADK, ADRB2, AGT, AGXT, AIFM3, AJAP1, AK3, AKAP5, AKR7A2, AKT1, ALDH1A2, ALG9, ALKAL1, ALOX12B, AMFR, AMH, AMY2A, ANPEP, ANTXR1, ANXA1, AP1M1, AP3D1, AP4M1, APC, APCDD1, APH1A, APOBEC1, APOBEC3D, APOC1, APOC2, APOC3, AQP2, AR, ARC, ARG1, ARHGAP18, ARHGAP20, ARHGDIB, ARID1B, ARL13A, ARL8B, ARPP21, ARRB2, ARRDC3, ARRDC4, ARRDC5, ARTN, ASIC2, ASS1, ASXL1, ATF2, ATF4, ATM, ATP1A1, ATP2A2, ATP5F1C, ATP6AP1, ATP6V0C, ATP6V1A, ATP6V1G2, ATP7A, ATPSCKMT, ATXN7, AUTS2, AVPR1B, B3GALT1, BAIAP3, BARD1, BBIP1, BBS4, BCL2, BCL2A1, BDKRB1, BEST3, BIRC2, BMI1, BMP4, BMPR1A, BMPR2, BOD1L2, BPY2, BSG, BSN, BUB1B-PAK6, C2CD3, C2CD4A, CACNA2D2, CALD1, CALM1, CALM2, CALM3, CALR3, CAMK1, CAMK2N1, CARD10, CARF, CASP14, CASP3, CASS4, CBR4, CCBE1, CCL11, CCL21, CCL3L3, CCL4, CCL5, CCN2, CCNB1, CCNB1IP1, CCND1, CCND3, CCNY, CCR2, CCRL2, CD177, CD19, CD200, CD300LF, CD80, CD81, CD86, CDC40, CDC42, CDC42EP1, CDH13, CDH19, CDK1, CDK18, CDON, CEACAM8, CENPF, CENPO, CENPU, CERS2, CES1, CFAP54, CFLAR, CGAS, CGN, CHCHD3, CHRDL1, CHST7, CLASP2, CLBA1, CLCC1, CLDN1, CLOCK, CLTA, CLTCL1, CMKLR1, COL4A2, COMMD5, COX7C, CPLX3, CPS1, CRH, CRIM1, CRY1, CSF2, CSF3, CSH1, CSH2, CSNK1A1, CSNK1E, CST3, CSTF2T, CTCFL, CTNNA1, CTR9, CUL4A, CUL4B, CUX2, CWF19L2, CX3CL1, CX3CR1, CXCL11, CXCL12, CXCL5, CXCL8, CYP2A7, CYP51A1, CYRIB, DAB2, DAPK1, DARS2, DCN, DCX, DDIT3, DDR1, DEFA1, DEFB116, DENND1B, DENND4C, DHPS, DHX36, DHX9, DIMT1, DIP2A, DKKL1, DLG4, DLG5, DMBX1, DNAH2, DNAH3, DNAJB2, DNAJC17, DNASE1, DNASE1L1, DNMT3A, DNTTIP2, DPF2, DSCAML1, DTL, DUOX2, DUSP1, DUSP9, DYNC1I1, DYNLL2, ECM1, ECT2L, EDN1, EDNRB, EEF2K, EFNB3, EGF, EGFLAM, EGFR, EGLN1, EHD2, EIF2AK2, EIF2B2, EIF4B, EIF4E, EIF5AL1, EMB, ENG, ENPP7, EP300, EPB41, EPB41L3, EPB41L5, EPC2, EPHA3, EPHA5, EPO, EPOR, EPPK1, EQTN, ETNK2, EXOC1, EXOC1L, EXOC6B, EXOC8, F2R, F2RL1, F7, FABP5, FAM161A, FAU, FBH1, FBP1, FBXO31, FBXO4, FBXO45, FBXW11, FBXW4, FBXW7, FCER1G, FCN1, FCN2, FEZF1, FGF9, FGFR2, FGFR3, FGG, FHOD1, FIS1, FKBP1A, FKBP1B, FKBP8, FLCN, FLOT2, FLT1, FLT3, FMN2, FNDC3A, FNDC4, FOXC2, FOXO1, FRRS1L, FTCDNL1, FXR1, FYN, FZD6, FZR1, G6PC2, GABBR1, GABRG3, GADD45A, GALE, GAPT, GAR1, GAS6, GATA1, GATA3, GBF1, GBX2, GCAT, GCG, GFPT1, GFPT2, GGT1, GHR, GINS1, GIP, GIT1, GLI1, GLIS1, GLRX3, GLYATL3, GM2A, GNAQ, GNAT1, GNG4, GNG8, GNGT2, GNPNAT1, GOLGA2, GOLGA7, GORASP2, GPR15LG, GPR17, GPR33, GPR4, GPRASP3, GPS2, GRB10, GRHL2, GRIA1, GRIN2B, GRIP1, GRK2, GRP, GRPEL1, GRSF1, GSK3A, GSK3B, GSKIP, GTF2F1, GTPBP4, GUCY2F, H1-6, H2AB1, H2BC5, H3C13, H3C3, H4C1, HAPLN3, HBB, HBG2, HCAR3, HCK, HCRTR1, HERC5, HEXIM2, HFE, HIF1A, HIP1, HIPK1, HJURP, HK2, HLA-DRB3, HLA-DRB5, HMBOX1, HMCES, HMGB1, HMOX1, HNF4A, HOXB9, HOXC10, HPF1, HPS1, HSD17B1, HSD17B12, HSPA1B, HSPA2, HSPA5, HSPB1, HSPBP1, HTR1E, HTRA2, HTRA3, HYAL2, ICAM4, ID1, IDO1, IFI16, IFI30, IFNA13, IFNA14, IFNA16, IFT88, IGBP1, IL10, IL12B, IL17A, IL17C, IL17RC, IL18BP, IL26, IL2RA, IL34, IL36B, IL3RA, IL6, IMPA2, INHBA, INO80E, INPP5D, INPP5J, INS, INTU, IPO9, IRAG2, IRF1, IRF7, IRF8, IRGM, IRS2, ISL2, IST1, ITGAM, ITGB1, ITGB1BP1, ITGB1BP2, ITIH1, ITLN1, ITPR1, JAG1, JAM3, JUN, KASH5, KAT6B, KCNAB1, KCNB1, KCNC2, KCNG1, KCNJ10, KCNN4, KCNQ1, KCNQ3, KCNRG, KDM3A, KHDC3L, KHNYN, KHSRP, KIAA0319, KIF21B, KIF4B, KIF5C, KIR2DL4, KISS1, KIT, KITLG, KLHDC10, KLRD1, KRI1, KRT23, KRTAP13-1, KRTAP25-1, KYAT1, LAMA2, LAMC1, LANCL2, LARGE1, LBP, LCE6A, LCK, LEF1, LGALS3, LGALS9, LHCGR, LIM2, LIME1, LIN28B, LRIG1, LRP5, LRRC15, LRSAM1, LTBP4, LY96, LYN, MAD1L1, MAGED1, MAGOHB, MAP1B, MAPK11, MAPK13, MAPK14, MAPK15, MAPK8IP2, MAPKAP1, MAPKAPK2, MAPRE1, MBTPS2, MECR, MED10, MED28, MEFV, MEIS2, MET, METAP1D, METTL13, METTL3, MGAT1, MICAL2, MIF, MIS18A, MITF, MLH3, MLLT1, MMP1, MMP9, MNDA, MOS, MPI, MRNIP, MRPL44, MRPL52, MSRB2, MSX1, MSX2, MTNR1A, MTNR1B, MTSS2, MUL1, MUSK, MX2, MYBL2, MYH2, MYO1A, NACC2, NANOS3, NAPG, NBR1, NCKAP1L, NCOR1, NCS1, NDRG4, NDUFS3, NDUFS7, NECTIN1, NEDD9, NEK2, NFATC2, NFE2L2, NFKB2, NFKBIB, NGFR, NHS, NID2, NINJ1, NOD2, NOPCHAP1, NOS1, NOS1AP, NOS2, NOTCH2, NOTCH4, NOX4, NPAS3, NPC1, NPHP4, NPM1, NPPA, NR2F2, NUF2, NUP133, NXN, OAS2, OCLN, OGDH, OGT, OLIG3, OR10A4, OR10A5, OR13C3, OR2B2, OR2L2, OR2V1, OR52K2, OR52L1, OR8B12, OR8K3, OTUB2, OVOL3, OXT, P2RX1, P2RY6, PABPC1, PACC1, PALB2, PALMD, PARVA, PASK, PATL1, PAX5, PBX1, PCDHB13, PCGF2, PCID2, PCK1, PCK2, PDE5A, PDGFRB, PDHA2, PDILT, PDK2, PDS5B, PEAK1, PFN2, PFN3, PGP, PHOX2B, PIGM, PIGQ, PIK3CA, PIP5K1A, PIPOX, PIR, PITX1, PKD2, PLA2G2E, PLA2G4A, PLAU, PLAUR, PLCB1, PLCG2, PLD2, PLD6, PLEKHA7, PLEKHM2, PLEKHO1, PLK3, PLPPR5, PLRG1, PLSCR1, PLXND1, PNP, POFUT1, POLDIP2, POLM, POM121, POMP, POMT2, PON1, POT1, PPARD, PPP1CB, PPP1R3G, PPP2CA, PPP2R5A, PPP3CC, PRCD, PRDX5, PRIMPOL, PRKAA1, PRKAB2, PRKACA, PRKACB, PRKAG2, PRKAG3, PRKCD, PRKCE, PRKD1, PRKDC, PRKN, PRODH2, PROM2, PROX1, PRSS3, PSEN1, PSG9, PSMB6, PSMB8, PSMB9, PSMC3IP, PSMD2, PSMD3, PSME2, PSMG2, PTDSS2, PTEN, PTGFR, PTGIS, PTK2B, PTPN6, PTPRH, PTRH2, PUS7, PVR, PYGO2, QRFPR, RAB1A, RAB24, RAB27B, RAB3A, RAB8B, RAET1G, RANGRF, RAP1A, RARG, RASA3, RASAL3, RB1, RBBP7, RBP4, RCC2, REC8, RFC4, RFNG, RFTN1, RGS9BP, RHOC, RHOH, RICTOR, RIN2, RNASE7, RNASEK, RNF126, RNF133, RNF180, RNF185, RNF19A, RORB, RPA1, RPE65, RPH3A, RPL13A, RPL26, RPL37A, RPL9, RPP21, RPS10, RPS12, RPS27, RPS6, RPSA, RPTOR, RRP12, RTN4, S100A8, S1PR4, SACK1B, SAMD8, SANBR, SAR1A, SCAI, SCARB1, SCN4B, SCRT2, SDC3, SDHB, SDR16C5, SEC14L2, SERINC5, SERPINA2, SERPINB1, SERPINB3, SERPING1, SETD6, SF3A3, SFRP1, SFRP2, SFRP4, SFTA2, SGCB, SHANK2, SIGLEC15, SIPA1, SIRT1, SIRT2, SIX1, SIX3, SLC12A4, SLC16A11, SLC1A4, SLC1A6, SLC22A1, SLC25A34, SLC25A6, SLC39A14, SLC47A1, SLC4A3, SLC6A1, SLC6A12, SLC6A3, SLC6A5, SLC6A6, SLC6A8, SLC6A9, SLC8A1, SLCO6A1, SLIT2, SLN, SMAD2, SMAD3, SMARCB1, SMARCC1, SMC3, SMTNL1, SMYD1, SNAP23, SNAP91, SNX33, SNX9, SOCS5, SORL1, SOST, SOSTDC1, SOX11, SOX18, SP1, SPART, SPG11, SRD5A1, SRD5A3, SREBF2, SRGAP2C, SSU72, ST6GALNAC6, STAC, STAC2, STAC3, STAM2, STAT3, STK24, STK26, STMN3, STRA6, STX2, STXBP2, SUPT16H, SUPV3L1, SYK, SYNCRIP, SYNGR3, SYPL2, SYT3, SYTL1, TAAR1, TAB2, TACR3, TAF1, TAF11L2, TAFAZZIN, TAP2, TBC1D14, TBL1X, TBX1, TBX20, TBX5, TCF23, TCF3, TCF7L2, TCHP, TCL1A, TDO2, TDRKH, TEC, TENT2, TESC, TEX14, TFB2M, TFPT, TGFB1, TGFBR2, TGFBR3, THBS1, THBS3, TICAM1, TIGAR, TIPE1, TLE3, TLR3, TLR4, TMC3, TMEM106B, TMEM109, TMOD3, TNF, TNFRSF10A, TNFRSF11A, TNFRSF4, TNFSF15, TNFSF18, TNP2, TNR, TOP2A, TPR, TRAF2, TREM2, TRIM25, TRIM37, TRIM49D1, TRPV4, TSG101, TSLIG1, TTC21B, TUBA1B, TUBA3E, TUBB3, TYRO3, UBA52, UBE2I, UBE2J2, UBE2QL1, UBE2Z, UBR2, USP2, USP33, UTP11, VCL, VCP, VDAC2, VEGFB, VPREB1, VPS13B, VPS72, VSNL1, VWF, WASF1, WDR72, WDR77, WDR81, WFDC12, WIPF2, WIPI1, WNK3, WNT2B, WNT3, WNT3A, WNT5A, WNT7A, WRN, WWC1, WWC3, XIRP1, XIRP2, XPC, YWHAE, ZC3H12A, ZC3HC1, ZCCHC8, ZDHHC6, ZFAND2B, ZFP36L2, ZNF385A, ZNF398, ZNF423, ZNF536, ZNF560, ZNF568, ZNF784, ZNRF2, ZPLD1, ZPR1, ZSCAN29

Column: mmc5.xlsx-h_all_v2022_1_Hs_symbols-Unnamed_198
Genes (994): AARS1, ABCD1, ABHD10, ABHD16B, ABHD5, ABL1, ABLIM2, ACAT1, ACE, ACOD1, ACP5, ACSL1, ACSM2B, ACSS2, ACTR1A, ADAM17, ADAMTS13, ADAMTS9, ADCY1, ADGRB2, ADI1, ADIPOQ, ADORA2A, ADRA2B, AFG2A, AGBL4, AGER, AGO2, AIDA, AK5, AKR1C1, AKR7L, ALKBH1, ALOX12, ALOX15, AMBRA1, AMIGO1, AMPD1, ANAPC1, ANAPC13, ANAPC15, ANAPC2, ANAPC4, ANG, ANKLE1, ANKLE2, ANXA1, ANXA6, AP2A2, AP3B1, AP3D1, APCDD1, APIP, APLN, APOA4, APOC3, APOD, APOE, APOO, AQP3, ARFGAP3, ARHGAP35, ARHGAP5, ARID4A, ASAH2B, ASIC1, ASXL1, ATF2, ATF4, ATG2B, ATP1A2, ATP2A3, ATP2B4, ATP5F1A, ATP5IF1, ATP5PO, ATP6V0A1, ATP6V1C1, ATP8B1, ATR, ATRNL1, ATXN2, AVEN, AVPR1B, AXL, B2M, B3GALT1, B3GALT2, B4GALT1, B4GALT6, BAG2, BAG4, BAIAP2L2, BARHL2, BBS1, BBS5, BCAT1, BCL10, BCL11B, BCL2, BCL2L1, BCL2L13, BCL9, BLMH, BMP2, BMP4, BMP6, BMPR1B, BOK, BOLA2, BRINP1, BRMS1L, BRSK2, BST1, BTK, C1R, C2CD5, C3, CAAP1, CAB39, CAB39L, CACNA1F, CACNB3, CACNG3, CADM2, CALCA, CALHM2, CALM1, CALM3, CAMK1D, CAMK4, CAPN2, CASP8AP2, CBX5, CC2D2B, CCDC125, CCDC51, CCK, CCL13, CCL5, CCL7, CCM2, CCN3, CCNB2, CCR8, CD180, CD209, CD28, CD81, CD86, CDC23, CDK5R2, CECR2, CELA1, CELF4, CELSR2, CELSR3, CEP131, CEP162, CERS4, CERS6, CFAP53, CFLAR, CH25H, CHD7, CHFR, CHMP1B, CHMP4C, CHRM1, CHRNA10, CHST15, CIMAP1D, CKAP5, CLCF1, CLCN6, CLDN9, CLTA, CLTB, CLVS1, CNIH1, CNKSR3, COL10A1, COX18, COX6A1, COX8A, CPEB2, CPLX3, CPSF3, CPT1A, CREBBP, CREBL2, CRHBP, CRHR1, CRIM1, CRIPTO, CSF1, CSF3, CSH2, CSHL1, CSNK1D, CSNK2B, CSRP3, CST4, CSTF1, CTNNA2, CTNNB1, CTSB, CTSG, CUL4A, CX3CL1, CXCL12, CYP19A1, CYP3A7, DACH1, DCP1A, DCT, DCTPP1, DDIT3, DDIT4, DDX20, DDX39B, DEF8, DEFA3, DEFB119, DERL1, DIO2, DIP2A, DKK3, DLL1, DLX5, DMD, DNAAF4, DNAJC5, DNASE1L1, DNASE1L2, DNHD1, DOCK5, DSCAM, DUSP18, DUSP3, DVL3, DYNC1I2, E2F7, EDA, EDN2, EFEMP1, EFNA1, EGFR, EID3, EIF2AK2, EIF2AK4, EIF2B5, EIF2S1, EIF4E, EIF4EBP1, ELOF1, ENDOG, ENKUR, ENPP7, EP300, EPAS1, EPB41L1, EPHA4, EPHA7, EPOR, ERBB2, ERBB4, ERC2, ERCC1, ESPN, EVI5, EXOC7, EXOC8, EYA4, F10, F13A1, F2R, F2RL1, F7, FABP5, FBP2, FBXO21, FCGR1A, FCGR2B, FCHSD2, FER, FGF10, FGF11, FGF20, FGF21, FGR, FHOD1, FKBP1B, FLII, FLOT2, FLRT3, FLT3, FMN1, FMR1, FN1, FOXA1, FURIN, GABRP, GAD2, GALR2, GAPDH, GATA2, GCK, GCSAML, GDF5, GDI1, GH1, GHSR, GLCE, GLI3, GNA12, GNAT2, GNB3, GOLGA7, GOLGB1, GOSR2, GP1BA, GPAM, GPC2, GPC4, GPD2, GPR137B, GPR17, GPR183, GRB14, GRIA2, GRID2, GRIN2D, GRK3, GRP, GRPEL1, GRPEL2, GRSF1, GSK3A, GSK3B, GTF2H1, GTF2H3, GUCY2C, GUK1, GZMB, H2AC18, H2AX, H2AZ1, H2BC6, H4C15, H4C4, H4C8, HAND1, HAPLN3, HAUS3, HBEGF, HBP1, HBZ, HCK, HCLS1, HCRTR2, HDAC1, HDAC11, HDC, HEATR5B, HECTD1, HELZ2, HEXD, HIKESHI, HIP1R, HJV, HLA-DRB1, HLA-F, HLA-G, HMGB2, HMGB4, HMGCL, HNRNPA0, HNRNPK, HOXC11, HPRT1, HRAS, HSD17B11, HSD17B6, HSPA1A, HSPA1L, HSPA8, HTRA2, HYAL3, ICAM1, IDO1, IFIH1, IFNA1, IFNA17, IFNG, IFT38, IFT74, IFT88, IK, IL11, IL12A, IL12RB1, IL13, IL23A, IL2RB, IL36G, IL4R, ILDR2, INHBA, INHBB, INS, INSIG2, INSR, IQSEC2, IRAK1, IRF2, IRF4, ISL1, ITGA4, ITGA5, ITGAD, ITGB1BP1, ITGB2, ITIH1, ITIH2, ITPKC, JOSD2, KANK1, KANK4, KAT2A, KAT2B, KAT8, KCNC1, KCNC3, KCNE2, KCNE5, KCNH1, KCNH4, KCNMA1, KCNQ1, KCNS1, KDM4C, KIF13B, KIF17, KIFAP3, KIFC3, KITLG, KLF2, KLRC1, KMT5C, KNL1, KNSTRN, KRAS, KRT1, KRTAP4-4, KYAT1, L1CAM, LAMB4, LAMP1, LARS1, LAT, LCE6A, LCK, LDLR, LGALS9, LHX1, LIG4, LILRA5, LIMS1, LIN28A, LIPI, LIPJ, LITAF, LLPH, LMX1A, LPAR3, LRRC32, LRRC4B, LTB4R, LYN, MAD1L1, MADD, MAN1A1, MAP3K21, MAPK11, MAPK3, MAPK7, MAPK8, MAPK8IP2, MAPRE3, MARK2, MAS1, MBD5, MBOAT2, MCF2L, MCHR1, MCPH1, MCU, MCUB, MED1, MED11, MEFV, MEGF8, MEP1A, MGAT2, MID1, MID1IP1, MLH1, MLLT3, MLXIPL, MMP14, MMP3, MMP9, MMS19, MOCS3, MOG, MORF4L2, MRM1, MRPL21, MRPS34, MSN, MT1HL1, MTA1, MTCL1, MTCL2, MTLN, MTM1, MTMR3, MTMR6, MUS81, MX1, MXD4, MYCL, MYF5, MYH3, MYL6B, MYO5B, MZB1, NAIP, NANOGP8, NANOS2, NAPA, NDC1, NDFIP2, NDN, NDUFV1, NECTIN1, NECTIN3, NEDD4, NEUROG1, NF1, NFASC, NFKBIL1, NFYC, NID1, NINJ1, NKD2, NKTR, NKX6-1, NLGN1, NLRP6, NME2, NOG, NOP2, NOTCH2, NOXO1, NPFFR1, NPTX1, NPY, NR4A1, NRAS, NSD2, NSMCE3, NTSR1, NUCLEOLIN, NUP107, NUP62, OCIAD2, ODAPH, OLA1, OLIG3, OMA1, OOEP, OPLAH, OPN1MW2, OR13C4, OR2AG1, OR2AG2, OR2C1, OR2K2, OR2T1, OR52A1, OR6C6, OR8J1, OR8K3, OSTN, OTUD3, OXTR, P2RX3, P2RX4, P2RX7, P2RY12, P2RY8, PAFAH1B1, PAK1, PARD6A, PARG, PARP1, PAX6, PAX8, PBX2, PCIF1, PCK2, PCSK9, PDE3B, PDE4A, PDE4D, PDGFRA, PDHB, PELP1, PER3, PFN1, PGF, PGK1, PGLYRP1, PHB1, PHF8, PHIP, PHLPP1, PI4K2B, PIAS2, PIAS4, PICALM, PIGN, PIGT, PIK3CA, PIK3CG, PIK3R1, PIK3R3, PIK3R6, PINK1, PIP5K1B, PIWIL4, PKD1L3, PKN1, PKP2, PLA2G5, PLBD1, PLCB1, PLCB4, PLCL2, PLD3, PLD4, PLEKHH2, PLG, PLK3, PLOD3, PMAIP1, POF1B, POM121L12, POU3F1, PPID, PPM1N, PPP1CC, PPP1R15A, PPP1R16B, PPP1R1B, PPP2R1A, PPP2R2D, PPP3R1, PRAG1, PRAME, PRDM9, PREX1, PREX2, PRICKLE1, PRKAA1, PRKAA2, PRKACA, PRKAG1, PRKCD, PRKCE, PRKCG, PRKCZ, PRKD1, PRMT9, PROX1, PSEN1, PSENEN, PSMB11, PSMD3, PSMD4, PSME3, PTAFR, PTEN, PTGR1, PTH2R, PTK2B, PTPN22, PTPRF, PTPRJ, PTPRQ, PUM1, PYGL, QDPR, RAB11A, RAB1B, RAB29, RAB3B, RAB3GAP2, RAD1, RAF1, RANBP2, RAP1A, RAPGEF5, RAPGEFL1, RASA3, RASGRF1, RASGRP1, RAVER2, RBIS, RBM14, RBP4, RC3H1, RC3H2, RCHY1, REG3A, RELN, RFC2, RGCC, RHOA, RHOQ, RIGI, RIPK1, RIPPLY2, RNF168, RNF34, ROCK1, ROCK2, RP1, RPA2, RPA4, RPL12, RPL36A, RPN1, RPS16, RPS27A, RPS28, RPS3, RPS6KB1, RRAGC, RRAS, RSKR, RTN4RL1, RUFY3, RXFP1, RYK, RYR1, S100A8, SAMD4A, SBDS, SCARB2, SCN5A, SCUBE3, SCX, SDHC, SEC16B, SEC24D, SELENBP1, SEMA4C, SEMA4G, SEPTIN3, SEPTIN5, SERPINB1, SERPINB10, SERPINB2, SERPINB4, SERPINB6, SFRP1, SFRP2, SFTPD, SGCD, SGK1, SGTA, SHANK2, SHC1, SHC3, SIK2, SIN3A, SIRT6, SIX5, SKI, SLAMF1, SLAMF8, SLC15A1, SLC1A4, SLC1A6, SLC1A7, SLC22A4, SLC24A1, SLC25A24, SLC2A4, SLC30A6, SLC35D1, SLC35D3, SLC38A6, SLC39A1, SLC45A3, SLC4A9, SLC60A2, SLC66A3, SLC6A13, SLC6A4, SLC6A5, SLC6A7, SLC6A9, SLC8A1, SLC8A3, SLCO6A1, SLITRK3, SMAD1, SMAD3, SMARCC1, SMARCC2, SMG1, SMG6, SMG7, SMIM22, SMO, SMURF1, SND1, SNRNP48, SOCS6, SPHK2, SPINT4, SPSB4, SPTBN1, SPTBN4, SRD5A2, SRF, SRPK3, SS18L2, SSTR3, ST8SIA2, STAP1, STARD4, STC1, STK3, STOX1, STRN3, STX17, SUMO1, SUPV3L1, SUV39H2, SYT10, SYT11, SYT4, SYT8, SYTL2, TAAR9, TACR2, TAF2, TANC1, TAOK3, TAPBP, TBC1D26, TBCD, TBX2, TBX3, TBX5, TBXA2R, TCF23, TCF7L2, TDRD12, TELO2, TENT4A, TENT5A, TERB2, TEX12, TFAP2B, TFDP1, TFDP3, THBS1, THNSL2, THOC1, THPO, THRA, THY1, TIFAB, TK1, TLE4, TLE5, TLL2, TLR4, TLX2, TMBIM4, TMEM150B, TMEM178A, TMEM59, TMPRSS11D, TMSB15B, TNF, TNFRSF25, TNFSF18, TNKS, TOP2B, TP53BP1, TPCN1, TPK1, TRAF4, TRAF5, TRAPPC5, TREM2, TREX1, TRIB2, TRIO, TRMT10C, TRMT6, TRO, TRPM5, TRPV6, TSKU, TSN, TSPAN12, TSPO, TSPOAP1, TTLL9, TUBA4B, TUBB8, TUSC3, TYMP, UBA52, UBAP2, UBASH3B, UBE2G2, UBQLN2, UBR2, UBTF, UBXN2A, UCHL1, UGCG, UGT2B28, UNC119, UNC13D, URB2, USP17L19, UTY, VAMP7, VANGL2, VAPA, VASH1, VCAN, VEGFA, VEGFC, VIL1, VPS33A, VPS35L, WAC, WAS, WDPCP, WDR18, WLS, WNK2, WNT4, WNT6, WNT7A, WNT7B, WT1, WWTR1, XCL1, XRCC2, XRCC3, XRCC6, XRN2, XYLT2, YEATS4, YOD1, ZAN, ZBTB12, ZBTB2, ZBTB7C, ZC3H18, ZC3H8, ZDHHC3, ZDHHC7, ZFAND5, ZFP90, ZNF362, ZNF593, ZNF675, ZNF684, ZNF92, ZNFX1, ZXDA

Column: mmc5.xlsx-h_all_v2022_1_Hs_symbols-Unnamed_199
Genes (977): AAK1, AASDH, ABCA12, ABCA2, ABCB7, ABCC3, ABCC6, ABCG4, ABHD5, ABHD6, ABI1, ACADS, ACE, ACKR3, ACO2, ACOT12, ACSL1, ACSL3, ACTA1, ACTB, ACTL6A, ACTN4, ADAM9, ADAMTS14, ADCY1, ADGRA2, ADGRB3, ADGRF5, ADGRV1, ADIPOR1, ADM, ADRA1A, ADRA1D, ADRB1, AGER, AGL, AGPAT5, AGT, AHCY, AICDA, AIRE, AK9, AKAP5, AKR1C2, AKR1C3, AKR1D1, AKT1, AKT2, AKT3, ALDH1A3, ALG14, ALOX15B, AMBP, AMER1, AMPD1, ANAPC15, ANG, ANGPTL8, ANKRD26, ANP32E, ANXA1, ANXA2, AP4B1, APAF1, APBA1, APH1A, APOA1, APOB, APOBEC3D, APOC3, APOM, AQP11, AQP8, ARAF, ARG2, ARHGAP21, ARHGAP4, ARHGEF26, ARHGEF6, ARID5B, ARTN, ASIC2, ATF4, ATF5, ATG9A, ATP11B, ATP1A1, ATP1A3, ATP2B1, ATP2B4, ATP5F1D, ATP5MC1, ATP6AP1, ATP6V0A1, ATP6V0D1, ATP6V1F, ATRX, ATXN7, AXIN1, AXL, AZI2, AZIN1, AZU1, B4GALT5, BAG1, BAG2, BAG4, BANK1, BBS2, BCAT2, BCDIN3D, BCL2L2, BEX1, BHLHA15, BIN2, BLOC1S3, BLTP3B, BMP4, BMP6, BMP7, BMPR1A, BMPR2, BOD1, BRSK2, BTBD1, BTK, C1QA, C1QTNF12, C1RL, C3, C4A, CA2, CACNA2D1, CACNB2, CADM1, CALCR, CALM2, CALR, CAMK2G, CAMSAP3, CAPG, CAPZA1, CATSPERB, CAV1, CBLN1, CCDC22, CCDC66, CCKBR, CCL14, CCL8, CCND3, CCNE2, CCT3, CCT5, CD109, CD14, CD177, CD274, CD320, CD36, CD80, CD9, CDC16, CDC20B, CDC25A, CDC42SE1, CDC73, CDH1, CDKN1A, CDON, CECR2, CELSR2, CENPS, CEP164, CEP72, CFAP418, CFAP43, CFAP52, CHCHD10, CHMP1B, CHRNA6, CHRNA9, CILK1, CLASP2, CLCN7, CLDN1, CLDN5, CLIP3, CLTC, CNIH3, CNOT2, CNP, COL11A1, COL4A5, COLGALT1, COPA, COPG1, CORO1B, CORO1C, COX6A1, COX6A2, CREB1, CRHR1, CRIP2, CRK, CRLF3, CRPPA, CRY2, CRYM, CSAD, CSF1R, CSGALNACT2, CSH1, CSHL1, CSNK1A1, CSNK1E, CSNK2A1, CSNK2A2, CST5, CST9L, CTDSP1, CTNNA3, CTNNB1, CUX1, CWC15, CX3CL1, CXCL11, CXCL9, CXCR3, CXXC5, CYFIP1, CYP2A13, CYRIB, DACT3, DAG1, DAXX, DBNL, DDAH1, DDHD2, DDX11, DDX21, DDX3X, DEFA4, DEFB121, DEGS1, DHCR24, DHCR7, DHDDS, DKKL1, DLAT, DMAP1, DMPK, DMTN, DNAAF11, DNAJB1, DNAJC10, DNAJC3, DNASE1L3, DND1, DNM3, DNMT3L, DPH5, DPM3, DPY19L4, DRG1, DSCAML1, DUSP1, DVL3, DYNC1H1, DYNC1LI2, DYNC2I2, DYNLT2B, E2F1, ECT2, EFNA5, EGFR, EGR1, EIF2AK3, EIF4E1B, EIF4E3, EIF4EBP1, EIF4G1, ELOB, EME1, EMP2, EN1, ENG, ENO4, ENPP2, EPB41L2, EPGN, EPHA1, EPHA2, EPHA8, EPHB1, ERBB3, ERCC1, ERCC3, EREG, ESAM, ETV4, EVA1C, EXOC7, F2RL1, F3, FBXO17, FCAR, FCN2, FER, FES, FGD2, FGF13, FGF21, FHOD3, FIG4, FKBP1B, FLNA, FLRT2, FLT4, FMR1, FOS, FOSL2, FOXA1, FOXC1, FOXE3, FOXM1, FOXO3, FOXP1, FSAF1, FSCN3, FSTL1, FURIN, FYN, FZD1, G3BP2, G6PD, GABRR1, GADD45A, GAK, GAP43, GATA3, GATA4, GCGR, GCSH, GDF2, GDF7, GDNF, GHR, GHRL, GJA1, GJC2, GMNN, GMPS, GNA14, GNA15, GNAT3, GNG4, GORASP1, GP2, GPAT2, GPER1, GPI, GPR137, GPR157, GPR161, GPSM2, GRB2, GREM1, GRIA3, GSKIP, GSPT1, GSTM2, GTF2H2C, GTF2H5, GTF2I, GUCY2F, H2AC19, H2AZ1, H2BC15, H2BC5, H4C6, HADHB, HASPIN, HAUS5, HCLS1, HERC2, HES3, HFE, HLA-A, HLA-DRB4, HMGB1, HNF1A, HNF1B, HORMAD2, HOXA1, HOXD1, HPS4, HSD17B11, HSD17B12, HSD17B14, HSPA1A, HSPA1B, HSPA2, HSPA5, HSPB6, HTR1E, HTT, ICAM2, ICOSLG, ID3, IFI16, IFNA16, IFNA17, IFNA2, IFNA21, IFNG, IFRD1, IFT74, IGF1, IGF1R, IL12B, IL13RA2, IL15, IL1A, IL1RN, IL5, IL6, IL9, ING5, INHBA, INPP1, INPP5J, INS, INSR, IRF1, IRF3, IRF7, ITGA1, ITGAM, ITGAX, ITGB1, ITIH4, ITSN1, JADE3, JAK2, JPT2, JUN, KAT2A, KAT2B, KCNA10, KCNC2, KCND1, KCNE4, KCNG4, KCNH3, KCNQ1, KCNQ2, KCNS2, KDM1B, KDM2B, KDR, KEAP1, KLC1, KLC3, KLHL20, KLK3, KLRD1, KMT5A, KNL1, KREMEN2, KRIT1, KRTAP4-11, KRTAP9-2, LARP4B, LCK, LCP1, LGALS1, LIF, LIN37, LIN7A, LIN7C, LMAN1, LMNB2, LMO2, LMO7, LMOD2, LOC102723407, LOXL3, LRRC32, LRRTM1, LSM10, LTB4R, LYAR, LZTFL1, MACF1, MACROH2A2, MAD2L1, MAP1A, MAP2K3, MAP2K5, MAPK13, MAPK14, MAPK15, MAPK9, MAPRE3, MAPT, MAS1, MAX, MBD2, MBD3, MED1, MEGF8, MEP1B, METRNL, METTL3, MGAT3, MGAT4B, MICU3, MKLN1, MKS1, MLH1, MLLT6, MLST8, MMP14, MPL, MPPE1, MRPL16, MRPL3, MRPL58, MRTO4, MS4A1, MSI2, MSMP, MSX1, MTARC1, MTCH1, MTMR1, MTMR7, MUL1, MYBPC3, MYF6, MYH4, MYL12B, MYLK2, MYO1B, MYO6, MYO7A, NAA16, NCAM1, NCF1, NDEL1, NDUFA12, NDUFS4, NECTIN2, NEDD9, NELFA, NELFCD, NF2, NFATC2, NFKBIZ, NIN, NKAIN2, NKX2-5, NLGN1, NLRP5, NME7, NOG, NONO, NOP53, NOS1, NOTCH1, NOTUM, NOX1, NPAT, NPBWR1, NPHP3, NPHS1, NPR1, NPSR1, NR0B1, NR3C1, NRG4, NSFL1C, NSUN3, NSUN5, NTN1, NUP107, NUP54, NUP85, OAZ1, OBSL1, OGT, OPA1, OPN1MW, OPRK1, OR13F1, OR2J2, OR4K3, OR51B5, OR52B6, OR6B2, OR7A17, OR8K1, OR8U1, OR8U3, OR9A2, OTOA, OTUD7A, P2RX1, P2RX2, P2RX4, P2RY2, PARD3, PARL, PARS2, PATL1, PAX5, PBX3, PCDH19, PDE4DIP, PDE6A, PDE7B, PDK1, PDP1, PDS5A, PDSS1, PDZRN3, PEX26, PFKM, PFN3, PGAP1, PHF23, PIDD1, PIGH, PIGM, PIK3C2A, PIK3CB, PIK3R1, PIK3R2, PIK3R4, PIK3R5, PINK1, PIP4K2B, PITPNM3, PKD1L1, PKDCC, PLA2G3, PLB1, PLCB1, PLCE1, PLCL2, PLEKHA1, PLIN5, PLK1, PLK3, PLN, PLXND1, PNPLA3, PNPT1, PNRC2, POLR3K, POR, PPARA, PPARG, PPM1F, PPP1R9B, PPP2R3B, PPP2R5B, PPP2R5E, PRC1, PREPL, PRKAA1, PRKAG1, PRKAG2, PRKAR1A, PRKCB, PRKCD, PRKCG, PRKCH, PRKD1, PRKN, PRL, PSMB10, PSMB4, PSMB7, PSMC3IP, PSMD11, PTGDR, PTGER4, PTH, PTK2, PTK2B, PTPN2, PTPN6, PTPRK, PWP2, PYGB, RAB11FIP2, RAB11FIP5, RAB13, RAB38, RAB39A, RAC1, RAC2, RAD21, RAD9B, RAI1, RAMP3, RANGRF, RAPGEF6, RASAL1, RASD1, RASGRP3, RASSF2, RBM15B, RBM4, RBM44, RBMX, RBP4, RC3H1, RDX, REST, RFC3, RGMA, RGPD3, RHBDD3, RHOBTB2, RHOH, RILP, RND2, RNF130, RNF168, RNF19A, RNF220, RNF34, RNFT2, ROR2, RPA3, RPE65, RPL39L, RPN1, RPN2, RPP25L, RPS4X, RPS6KA1, RRP7A, RUFY4, RYR2, S100A10, SAMD14, SAR1B, SASH1, SASS6, SBF1, SCIN, SCN10A, SCNN1B, SCX, SDC1, SDCBP, SDHAF4, SDHD, SEC16A, SEC22B, SEC61A1, SECTM1, SELL, SEPTIN4, SERPINB11, SERPINI1, SET, SEZ6L, SF1, SFRP5, SFTPD, SGF29, SGPL1, SH2D2A, SH3BP4, SHB, SHH, SHISA6, SIX1, SKAP1, SKIL, SLA2, SLC10A6, SLC11A2, SLC15A2, SLC15A4, SLC1A1, SLC1A5, SLC22A5, SLC25A22, SLC26A5, SLC26A6, SLC28A2, SLC29A2, SLC2A14, SLC2A8, SLC38A8, SLC3A1, SLC4A11, SLC5A9, SLC6A13, SLC6A6, SLC6A8, SLC7A1, SLC8A2, SLC9A1, SLCO1C1, SLIT1, SLIT2, SMAD3, SMAD4, SMARCC2, SMARCD1, SMC5, SMC6, SMG1, SMOX, SMU1, SMURF1, SMURF2, SNAP23, SOCS5, SORT1, SOX15, SPAAR, SPATA4, SPNS2, SPSB4, SRCIN1, SRP68, SSH1, ST6GAL1, ST6GALNAC2, STAG1, STIM1, STON2, STRN3, STX17, STX4, SUV39H1, SUZ12, SVBP, SYBU, SYK, SYT15, SYT8, TAC4, TACR1, TAF4, TAF9B, TANC2, TAS2R1, TAX1BP3, TBC1D10A, TBCCD1, TBX3, TBX5, TBXT, TCF23, TCF7L2, TEK, TET1, TEX11, TFDP1, TFE3, TFPI2, TGFB1, THBS2, THEMIS, THNSL2, THOC1, THOC5, THRB, THTPA, TLE6, TLR4, TLX1, TMEM176B, TMEM38B, TMPRSS4, TMSB4X, TNC, TNF, TNFAIP1, TNFAIP3, TNFRSF1B, TNFSF13, TNFSF18, TNKS2, TNR, TOP3A, TP53, TPR, TRAF2, TRAF6, TRAK1, TREM2, TRIM68, TRIML1, TRIML2, TRIP12, TRMT2B, TRPV4, TSC1, TSNAX, TSPY1, TTLL8, TUBA1A, TUBA4B, TUT4, TVP23B, TYROBP, UBA3, UBE2B, UBE2L5, UBE2O, UBE2S, UBXN1, UCHL5, UCN, UCP2, UFD1, UGGT1, UMOD, USH2A, USP13, USP17L22, USP22, USP36, USP39, USP47, USP51, USP8, UTP20, VANGL2, VEGFB, VIPAS39, VKORC1, VPS13D, VPS4B, VRK3, VSIG1, VTN, WAC, WARS1, WASHC5, WASL, WDR77, WDR81, WHAMM, WNT11, WNT3, WNT7A, WRN, WWP2, XBP1, XCL2, XRCC5, YTHDF1, YWHAZ, ZBTB4, ZBTB7A, ZC3H12C, ZC3H15, ZDHHC15, ZNF207, ZNF335, ZNF582, ZNF597, ZNF648, ZNF675, ZNF679, ZZEF1
